Paper: PMC5550424 (part 1 of 14)
Gene lists read by software from the paper's tables and supplementary files (Rummagene). Names were converted to human gene symbols, whatever the organism studied; row order is not kept.

Column: 41467_2017_212_MOESM3_ESM.xlsx-B-cells-Symbol
Caption: Bayes methods (linear models for microarray analysis (limma))15. This overlap contained a total of **2**  Supplementary Data 2
Genes (37): ADARB1, BACE2, BCL11A, BLK, CAMK2D, CAPN3, CCDC32, CD79B, CORO1C, CRIP3, EBF1, FERMT2, FGD2, HLA-C, IL17RA, KLF8, MYO1E, NCOA3, NTN3, PEX11G, PPM1K, PPP1R26, PTPRK, QRSL1, RCSD1, RIPOR3, RNASEH2B, RPAIN, SLC6A16, STRBP, TCTN1, THTPA, TSPAN13, ZBED5, ZCCHC7, ZDHHC21, ZMIZ2

Column: 41467_2017_212_MOESM3_ESM.xlsx-T-cells-Symbol
Caption: Bayes methods (linear models for microarray analysis (limma))15. This overlap contained a total of **2**  Supplementary Data 2
Genes (15): ABLIM1, C14orf132, CA6, CD3D, FHIT, IL7R, ITK, MTHFD1, NELL2, NLRC3, PCED1B, SCML4, SIRPG, TRA, TRABD2A

Column: 41467_2017_212_MOESM3_ESM.xlsx-NKC-Symbol
Caption: Bayes methods (linear models for microarray analysis (limma))15. This overlap contained a total of **2**  Supplementary Data 2
Genes (10): ABHD17A, ADGRG5, ARK2C, C1orf21, CCL3, FOXD2, PHLDB2, PRR5L, SPON2, TARP

Column: 41467_2017_212_MOESM3_ESM.xlsx-CD34_HSPC-Symbol
Caption: Bayes methods (linear models for microarray analysis (limma))15. This overlap contained a total of **2**  Supplementary Data 2
Genes (25): ACOT11, ARPP21, BAHCC1, BDH2, CBFB, CLDN10, CLTC, DIS3L, EVC, GIT2, GMDS, GTPBP4, IL9R, KBTBD4, MUC19, NIT2, NRARP, NREP, NUP153, PRMT1, SLC5A6, ST18, UCK2, ZNF43, ZNF83

Column: 41467_2017_212_MOESM3_ESM.xlsx-GC-Symbol
Caption: Bayes methods (linear models for microarray analysis (limma))15. This overlap contained a total of **2**  Supplementary Data 2
Genes (116): ABHD5, ADAR, ADCY4, ADM, AHCTF1, ALPK1, AMMECR1, ANKDD1A, ARHGAP26, ARPC5, ARRDC3, ATG2A, AVIL, BABAM2, BAZ2B, BBIP1, BCAS3, BCL10, BCL6, BCLAF3, BOD1L1, CALCOCO2, CARD8, CEP63, CFLAR, CKLF, CNEP1R1, CXCR2, DAPK2, DGCR2, DNAH17, ERGIC1, FAM20A, FMNL1, FRY, FTH1, GHRL, GMIP, GOLM2, HNRNPH2, HOXA2, HSDL2, ITPK1, JAML, JMJD1C, KAT6A, KATNBL1, KCNJ15, KIAA0319L, KRT23, KY, LAMP2, LIMK2, LIN7A, LMAN2, LRFN1, MAP3K11, MBP, MGRN1, MME, NELFCD, NFYC, NIBAN1, OGA, ORMDL3, PAK2, PALS1, PANK2, PARP9, PFKFB3, PILRA, PLXNC1, PPP1R12B, PPP4R1, PRR7, PXN, RAB11FIP1, RALGAPA2, RIC8A, RNF149, RP2, SAMSN1, SEC14L1, SELENOK, SERPINB9, SHOC1, SKAP2, SLC15A4, SLC19A1, SLCO3A1, SNRK, SOFU1, SPACA6, ST3GAL4, ST6GALNAC2, STAG2, STARD10, STK17B, STK40, STXBP3, TBL1X, TFE3, THBD, TMEM140, TNFAIP6, TNIP1, TPD52L2, TRIM69, TUT7, UBE2B, UBXN2B, VPS8, WLS, ZCCHC2, ZNF200, ZNF552

Column: 41467_2017_212_MOESM3_ESM.xlsx-Mono-Symbol
Caption: Bayes methods (linear models for microarray analysis (limma))15. This overlap contained a total of **2**  Supplementary Data 2
Genes (22): ANXA1, AP1S2, C1orf162, CCDC88A, CD4, EMILIN2, FAM20C, FLVCR2, FZD2, HFE, MGAT1, PLXNB2, PWP2, RTN1, SAT2, SLC29A3, SLC2A9, SMPDL3A, TMEM176A, TRDMT1, ULK2, VCAN

Column: 41467_2017_212_MOESM3_ESM.xlsx-Ery-Symbol
Caption: Bayes methods (linear models for microarray analysis (limma))15. This overlap contained a total of **2**  Supplementary Data 2
Genes (41): ADD2, AMHR2, AMMECR1, ANKRD18A, ANP32B, ART4, ARV1, ARVCF, B4GALT3, BBOF1, BLVRA, BPIFB6, CNNM2, EIF2S2, EPB41L4A, ERBB3, ERFE, FAM89A, GLRX5, GSTM3, HBB, HPS1, IL15RA, IZUMO1, KAZALD1, KCNH2, LIN52, LOC441239, MGST3, MIER3, NBAS, NEDD4L, PON2, SARDH, SLC25A21, SLC40A1, SMIM43, TINCR, TMEM14C, UBAC1, USF2

Column: 41467_2017_212_MOESM3_ESM.xlsx-Mk-Symbol
Caption: Bayes methods (linear models for microarray analysis (limma))15. This overlap contained a total of **2**  Supplementary Data 2
Genes (32): ABI2, ARHGAP6, C1orf116, CACTIN, CD9, CDC14B, DAB2, DENND2C, DGKI, DNM1L, DNM3, FAAP20, FKBP5, FXYD1, GRAP2, HMGA2, IGSF10, KCNT2, MAGED2, MAPRE2, MBNL1, MTHFD2L, MTR, NLK, PIGN, RAB27B, SAMD14, SLAIN2, SLC37A1, STON2, VTI1B, XPNPEP1

Column: 41467_2017_212_MOESM4_ESM.xlsx-Hematlas-Genesets-EIF4A1
Caption: to compute the associations of each ncRNA with over 6000 gene sets18 (Supplementary Data **3**)  Supplementary Data 3
Genes (118): AAAS, AATF, ABCA13, ABCA5, ABCB1, ABCC8, ABHD2, ADGRG1, AGTRAP, ALAS2, ALPL, AMH, ANXA3, APOC1, ASIC2, BCAM, BEX1, C1QTNF4, C1orf54, CADM1, CAV2, CD19, CD3G, CD5, CEACAM8, CFD, CLEC10A, CLEC1B, COL4A3, CSF1R, CTNNA1, DAB2, DLG3, DNMT3B, DNTT, DPP4, EPB41L2, FBLN5, FCN1, FFAR2, FGF13, FXYD6, GASK1B, GBP5, GNAI1, GNLY, GPC4, GYPA, GYPB, GZMB, HAT1, HES6, HIP1, HMGB2, IER2, IL6, IL7R, KLRD1, KLRK1, LCN6, LTB, MADCAM1, MAL, MAP7, MCM5, ME1, MECOM, MFNG, MICAL1, MMRN1, MS4A1, NCOR2, NELL2, NFAM1, NFATC3, NIPAL2, NRG1, PAM, PDE3B, PDE4B, PDE4D, PF4, PMAIP1, POU2AF1, PPBP, PRG2, PROM1, PRSS57, PTTG1, RBPMS, RDX, RPL13, RPL14, RUBCNL, S100A8, S1PR3, SATB1, SCN2B, SECTM1, SERPINA1, SIRPB1, SLC2A10, SLC38A1, SLIT1, SMG1, SPTB, TASP1, TCF7, TP53BP2, TPPP3, TRIB1, TRIM10, TSC22D2, VCAN, VPREB1, ZBTB46, ZEB1, ZSWIM5

Column: 41467_2017_212_MOESM4_ESM.xlsx-Hematlas-Genesets-AURKB
Caption: to compute the associations of each ncRNA with over 6000 gene sets18 (Supplementary Data **3**)  Supplementary Data 3
Genes (118): AASDHPPT, ABCA13, ABCB1, ABCB9, ABCG1, ABCG2, ABHD14A, AHSP, AK2, ALCAM, ANP32A, APOLD1, ARHGAP6, ARRDC4, AVP, BANK1, CADM1, CAT, CD2, CD247, CD3D, CD3G, CD48, CD5, CD7, CDC20B, CDK1, CLU, CTSG, DACH1, EBF1, EIF5A, ELF4, EMB, ENPP2, EPB42, FBXO3, FCMR, FCN1, FCRL1, FERMT2, FGFBP2, FHIP2A, FPR1, FTH1, G3BP2, GASK1B, HES7, HGF, HLA-C, HOXA5, HP, IGFBP7, IRAG2, ITGA4, ITGB3, ITGB4, ITK, ITLN1, KIT, KLRF1, KRT18, KRT23, KYNU, LGALS2, LGALS9, LTB, LTF, LYZ, MCTP1, MKI67, MN1, MPO, MS4A6A, MST1R, MYCT1, MYO16, NCOR2, NHERF2, NPR3, PCNA, PF4, PIEZO2, PILRA, PITX1, PKIB, PLPP3, PPIL6, PPP1R16B, PRSS2, PRSS57, PSMD6, PTPRO, RBPMS, RPP25, RPS8, RRAGD, RRM2, RUNX3, S100A9, SGK3, SLC4A1, SLC6A8, SLC7A7, SMC1A, SNRPN, SPIB, SRPK3, TBC1D8, TGM2, TMEM158, TSPAN32, USP10, USP7, VCAN, ZIC1, ZMAT3, ZNF165

Column: 41467_2017_212_MOESM4_ESM.xlsx-Hematlas-Genesets-CCNC
Caption: to compute the associations of each ncRNA with over 6000 gene sets18 (Supplementary Data **3**)  Supplementary Data 3
Genes (125): ABCA13, ABCA3, ABCB8, ABCC9, ABHD5, ABHD6, ACOT1, ACSL3, ACSS3, ACVR1B, ADAM12, ADAMTS1, ADGRA3, ANK3, APOC1, APOLD1, ARHGDIG, ASXL1, ATP8B4, ATP9A, B4GALT6, BMAL1, CCL5, CD163, CD3D, CD6, CD79B, CD86, CEBPA, CIITA, CLGN, CPA3, CPSF2, CRHBP, CRISP3, CSF3R, CSTA, CYGB, CYP1B1, DACH1, DEPDC7, DHRS3, DNM3, EBF1, EDN3, EPX, FHL2, FPR1, FXYD6, G0S2, GAPVD1, GBX2, GFRA2, GNLY, GOLGA8B, GP9, GPHN, GSTM3, GYPB, GZMA, HBA2, HELLS, HLF, ICA1, IGSF6, IL18R1, IL2RB, IL5RA, IL7R, ITK, KLF5, LAMP5, LAPTM4B, LILRB4, LPAR1, LRFN4, MDH2, ME1, MGST1, MRPL33, MRPL4, MS4A6A, MUSK, MXI1, MYCN, NKX3-2, NPAS4, NPDC1, NUSAP1, OLIG1, OSBPL10, P4HTM, PDGFA, PLA2G4A, PPM1A, PPP1R16B, PRSS2, PSMB10, RAB27B, RGS9BP, ROBO1, RPL14, S100P, SEL1L3, SERPINE2, SETBP1, SFXN3, SH3D19, SIPA1L2, SLC27A6, SMC4, SPP1, SPTB, SRPK3, STRA6, TLR4, TRA, TRAF3IP2, TRPS1, TSPAN5, TYMS, VOPP1, WFDC1, XPO1, ZFYVE9

Column: 41467_2017_212_MOESM4_ESM.xlsx-Hematlas-Genesets-CDK1
Caption: to compute the associations of each ncRNA with over 6000 gene sets18 (Supplementary Data **3**)  Supplementary Data 3
Genes (121): ABCA5, ABCD2, ABCE1, ABCG2, ABI2, ACP3, ACSM3, ADAM22, ADAM33, ADAMTS19, ADAP1, ADGRG6, AHSP, AKAP8, AMIGO2, ARHGEF3, ARX, ASXL1, ATP2C1, BAALC, BABAM2, CCR2, CCR7, CD14, CD163, CD247, CD3D, CDA, CEACAM1, CHST15, CLEC1B, CPA3, CR2, CST7, CTNNBL1, CTSD, DLG3, DOCK4, EGR2, ELANE, EPCAM, EZR, FBN1, FEN1, FGF13, FNDC3B, FPR1, FSCN1, GASK1B, GATA1, GYPA, GZMB, HGF, IFRD2, IGFBP7, IL5RA, JAK3, KANK2, KCNH2, KIAA0930, KLRB1, KLRC1, KLRK1, LARP1, LY86, MAGED1, MAN1A1, MECOM, MEST, MMRN1, MPO, MRPS15, MS4A1, NCAM1, NDN, NELL2, NFKBIZ, NPR3, OXTR, P2RY2, PDIA5, PEX12, PLA2G7, PLPP3, PON2, POU2AF1, PPP1R10, PTGER1, PTPRD, RAP1GAP, RARRES1, RCN2, REEP5, RIF1, RUNX1T1, S1PR5, SELENBP1, SELENOP, SELENOS, SIRPA, SIRPG, SLC35D3, SMPDL3A, SPARC, ST3GAL5, STK25, TACC3, TANK, TGFBI, THBS1, THSD7A, THY1, TMCC2, TNFRSF13C, TP73, TPM2, UBE2C, VPREB1, VWF, WFS1, ZBTB16

Column: 41467_2017_212_MOESM4_ESM.xlsx-Hematlas-Genesets-EPRS
Caption: to compute the associations of each ncRNA with over 6000 gene sets18 (Supplementary Data **3**)  Supplementary Data 3
Genes (119): ABCA13, ABCG2, ABHD5, ABI3BP, ABLIM1, ACP3, ACTN1, ACTN4, ADAMTS5, ADGRL2, ADH5, AGBL2, AHCY, AKAP13, ANK1, ARAP2, ASB13, ASS1, ATP1B1, ATP8B4, B2M, BIRC5, CACNA2D3, CAMK2N1, CAMP, CBFB, CD28, CFD, CHI3L1, CHST13, CISH, CTSH, CUL1, DLGAP5, ELL3, ERFE, ESAM, EXT1, FCAR, FCMR, FOSB, GATA1, GOLGA8A, GTF2H1, GYPA, GZMA, HABP4, HDC, HOXA9, HOXC5, HOXC9, HSD3B2, ICOS, IGL, IGLL1, IGSF9B, IKZF2, ITK, KLF5, KLRD1, KLRF1, KRT1, LCP1, LILRB2, LTB, LTBP1, MCM2, MEF2C, MMP2, MMRN1, MNDA, MPEG1, MT2A, MYCN, MYH11, MYRF, NDN, NELL2, NXT2, OR6B1, P2RX5, PCGF5, PCSK9, PDLIM5, PDZD2, PEX39, PKLR, PLBD1, PPFIBP2, PRG2, PRMT2IP, PRUNE2, PSMB3, RGS19, RNASE2, S100A12, SDK2, SEC31A, SELP, SERPINA1, SFXN3, SLC4A1, SMC4, SNRPN, SOCS2, SPTBN2, SPX, ST8SIA1, STXBP6, TRABD2A, TREM1, TRPM4, TSLIG1, TUBGCP4, VSIR, VWF, XCL2, ZAP70, ZFYVE9

Column: 41467_2017_212_MOESM4_ESM.xlsx-Hematlas-Genesets-RPL6
Caption: to compute the associations of each ncRNA with over 6000 gene sets18 (Supplementary Data **3**)  Supplementary Data 3
Genes (116): ABLIM1, ABLIM3, ACTA2, ADAM19, ADAMTS3, ADAMTS9, ADCY8, ADGRL1, ADHFE1, ADRA2A, AFAP1L1, AHNAK, ALDH2, ASPH, ATF3, AURKB, B4GALT6, BAALC, BATF2, BPIFC, CASQ2, CD2, CD28, CD34, CDC20, CDKN1C, CDKN2A, CHI3L1, CHST2, CLCN3, CLTA, COL5A2, CPVL, CRIM1, DALRD3, DEF8, DIPK1A, ECHDC2, EFHD2, EHD2, EIF1AD, ELANE, EMC8, ERICH5, FCMR, GGA2, GUSB, GYPA, HBB, HDAC4, HLA-DRB4, HNMT, HOPX, HOXA9, IL10RA, IL18RAP, IL1RAP, IL1RN, IL32, IL6ST, INTS3, ITGB3, ITK, ITPR1, KLF1, KLF5, KLRC1, LAMP5, LAPTM4B, LGALSL, LTBP1, LTF, MCM3, MCM4, MFAP4, MPL, MS4A1, MST1, MYLK, NDN, NF1, NRP1, NSG2, OSBP2, PNMT, POU2AF1, PROCR, PROK2, PRR16, PRR5L, RAB20, REC8, RSL1D1, RUNX1T1, SCN3A, SERPINI1, SLC10A4, SLC30A4, SNCA, SPNS3, ST3GAL5, TCAF2, TFR2, TGFBI, TLCD4, TLK2, TPX2, TRA, TREM1, TUBB6, UBE2W, UCHL1, WFDC5, XPNPEP2, ZBTB8A, ZFP64

Column: 41467_2017_212_MOESM4_ESM.xlsx-Hematlas-Genesets-KPNA2
Caption: to compute the associations of each ncRNA with over 6000 gene sets18 (Supplementary Data **3**)  Supplementary Data 3
Genes (120): ABR, ACADL, ACSL6, ADAM8, ADAMTSL5, ADCY7, ADM, ADPGK, AHCYL2, ALDH1B1, APOE, ARHGAP4, ATP1B1, BAX, BCL11A, BCL11B, BLK, BLNK, BLVRA, BMPR1A, C11orf65, C1QTNF4, C1RL, CACTIN, CBX1, CCDC74A, CD27, CD7, CD8A, CD9, CD96, CDH23, CDV3, CEBPD, CHST12, CORO1A, CRHBP, CSF1R, CTSL, DDIT4, DSC2, EED, EHD2, ELL2, EMCN, FCRLA, FOXL1, FOXP1, FPR2, G0S2, GALC, GIMAP5, GULP1, HIF3A, HOXA9, HOXD4, ICAM4, IFI44L, IL2RA, IRF8, KCNE5, KCNH2, KCNN2, KCNN4, KLRD1, KLRF1, LARGE1, LILRB4, LY6G6C, MAFB, MECOM, MGLL, MMP2, MMRN1, MS4A6A, MTSS1, NAAA, NCR1, NIN, NRP1, NTRK1, OTP, PDE5A, POLE2, POU2AF1, PPP3CC, PROM1, PTGER3, PUS7, PYCARD, RAB27B, RBPMS, RRM1, S100P, S1PR5, SCML4, SELENBP1, SHROOM3, SIX3, SKAP1, SLC25A1, SLC25A37, SORBS3, SPARC, SPINK2, SPTBN1, SUCLG2, TCEA2, TLR8, TMIE, TNFAIP2, TNFRSF21, TNFSF13, TOP2A, TRAK2, TRIM10, UBE2Q2, VSIR, XK, ZBTB46

Column: 41467_2017_212_MOESM4_ESM.xlsx-Hematlas-Genesets-SERPINH1
Caption: to compute the associations of each ncRNA with over 6000 gene sets18 (Supplementary Data **3**)  Supplementary Data 3
Genes (118): ACHE, ADAM23, ADGRG1, ADPGK, ADRA1A, ADSL, ADTRP, AKAP7, ALAS2, ALDH1A1, ALS2CL, ANK1, APOC2, ARL5C, ATP10A, AZU1, BCL11B, BEX1, BLNK, CACNA2D3, CBX7, CCL1, CD160, CD5, CD6, CDH7, CFAP263, CLEC10A, CMTR2, CPA3, CSF3R, CXCL8, DEFA4, DMKN, DUSP19, EDARADD, EGF, EIF3K, ESAM, FCGRT, FCN1, FCRLA, FGD5, FGL2, FYN, GDF15, GMNN, GP1BA, GPR155, GPR37, GRK5, GUCY1B1, HGF, HLA-C, HLA-DOB, HOXA9, HP, HPF1, IGF2BP2, IL32, INO80B, KCNE5, KCNH2, KIAA1191, KLRC2, KLRD1, LCN2, LYRM1, MAN1A1, METRNL, MFAP4, MMRN1, MS4A1, MS4A3, NCKAP1, NDC80, NDE1, NDFIP1, NT5DC2, NTN3, PLA2G7, PPP1R10, PRAM1, PRF1, PSAP, PTOV1, RBPMS, RSPO2, RUVBL1, S100Z, S1PR3, SELP, SERPING1, SHQ1, SIRPA, SLC9A6, SNCA, SNCAIP, SPEN, SPINK2, SSBP2, TAGAP, TAOK1, TEK, TFPI, TFR2, TJP1, TNFSF12, TRAF3IP2, TRAPPC10, TRAT1, TSKU, UNG, WARS1, ZBTB16, ZBTB25, ZBTB42, ZNF75A

Column: 41467_2017_212_MOESM4_ESM.xlsx-Hematlas-Genesets-SSB
Caption: to compute the associations of each ncRNA with over 6000 gene sets18 (Supplementary Data **3**)  Supplementary Data 3
Genes (128): ABCA13, ABTB3, ADAMTS3, ADCY9, ADGRG6, ADRA1D, AGPAT2, AGPAT5, AKAP11, ALG3, ALOX5, ALPL, AMIGO2, AMOT, ARAP2, ARHGEF3, ATP1B1, AUTS2, AVP, BCAT1, BFSP2, CACHD1, CAPN7, CASZ1, CCL5, CD2, CD24, CD38, CEP15, CERS6, CKS2, CNTNAP2, CSF3R, CTRC, DACH2, DCBLD2, DOCK9, DPYSL3, EFCC1, EMCN, ENAH, EPHA5, ETV7, F13A1, F2RL1, FCGR3B, FGFR1, GATA2, GIMAP5, GINS2, GNLY, GRB10, GRIA3, GRK3, GUCY1B1, GYPA, HLF, HNMT, HOXA9, HOXC8, HPS4, IL18RAP, IL32, ISCA1, ITGB3, ITGB5, JCHAIN, KLF9, KLRB1, LCK, LILRB3, LTBP1, LYZ, MACROH2A1, MAFB, MCM4, MECOM, MMP12, MPO, MRPS16, MYL10, NBL1, NELL2, NRP1, OR51B6, PALM, PAWR, PBX1, PDE7B, PGAM1, PHGDH, PKIG, PKM, PLEKHH3, PLOD2, PLS1, PLXNA2, PRMT2IP, PTCH1, PTGES, QPCT, RAG1, RALB, RBPMS, RPS6KA1, RPS6KC1, SCD, SELP, SGK3, SLC16A5, SLC35E3, SNCA, SOCS2, SPINK2, SPNS3, SSX1, TCF7, TFPI, TGFBR3, TKTL1, TMEM176A, TNS1, TPM1, TREM1, TRIM16, TSPO2, VWF, YPEL4

Column: 41467_2017_212_MOESM4_ESM.xlsx-Hematlas-Genesets-POU5F1
Caption: to compute the associations of each ncRNA with over 6000 gene sets18 (Supplementary Data **3**)  Supplementary Data 3
Genes (127): ABCG1, ACE, ACY3, ADAM11, ADD2, ADGRG6, ADGRL1, ADRA2B, AGR2, AHI1, AK5, AKAP7, ALOX15, ALOX5, AMZ1, ANG, ANKRD22, ANKRD42, ARL17B, ASH2L, ATP2A3, B3GLCT, BAALC, BAHCC1, BCLAF1, BLNK, BTC, CAMK4, CAMP, CAT, CD19, CD22, CD300LB, CEACAM8, CEBPD, CHD9, CHRDL1, CLMN, CR1, CTNNBL1, DACH1, DCX, DEXI, DIRAS2, DOCK11, DOCK9, ELOVL7, ELP4, EOMES, EPB41L3, ESAM, ETV6, FBP1, FBXL17, FCGR2B, FCN1, FECH, FHL1, FYB1, GBP2, GFI1, GIMAP7, GPM6B, GZMA, H1-0, HBD, HBG2, HBM, HLA-DRA, HOXA5, HOXC4, HSH2D, HSPD1, IFI30, ITGA2B, ITGB4, KCNK5, LCN2, LRG1, LRP10, LSM4, LTB, MCM6, MEF2D, MFGE8, MN1, MPL, MS4A1, MSLN, MTMR9, MYCN, NDRG2, NET1, NF2, NR4A2, NRIP1, NUF2, PCSK6, PHACTR3, PLCB1, PLCG1, PPCS, PRTN3, PTGER2, RASGRP3, RGCC, ROBO1, RRM1, S100A8, SCN4B, SIK1, SLC2A1, SLC6A9, SLCO2B1, SORBS3, STX11, TBX21, TIMP3, TKTL1, TLX2, TMCC2, TRA, VCAN, WEE1, WLS, YES1, ZEB2

Column: 41467_2017_212_MOESM4_ESM.xlsx-Hematlas-Genesets-PSIP1
Caption: to compute the associations of each ncRNA with over 6000 gene sets18 (Supplementary Data **3**)  Supplementary Data 3
Genes (118): ADAM15, ADRB1, ADRB2, AFF2, AGTPBP1, AKT1S1, ALG10B, ALOX5, ANXA3, AP1B1, AQP1, ARHGAP22, ART3, ASPA, AZU1, BAIAP3, BMP2, C2, CCDC6, CCND3, CCNI, CD79B, CKS1B, CLDN5, CLN5, COBL, CRISPLD2, CTSS, DAAM1, DDX39A, DKK1, DNAJA1, DNM3, DUSP7, EPB41, EPHA4, EVL, FBLN7, FCGBP, FCRL2, FFAR2, FOXM1, FRMD6, GNG11, GYPE, HAP1, HOXA4, HOXA5, HOXA9, HOXB2, HTR1F, ID2, IFI30, IL1R2, ITK, JOSD2, KCNH2, KCNK17, KIR2DS4, KLF4, LAG3, LAPTM4B, LAT, LGMN, LILRA5, LYPD1, MAG, MCPH1, MDFIC, MED30, MEFV, MICAL2, MPL, MS4A3, MYBL1, NCOR2, NPY1R, OLIG1, OSBP2, OSER1, PAK3, PAPPA, PDZK1IP1, PECAM1, PLA2G7, PLCG1, POLH, PRDM16, PROM1, PTCRA, PYGL, PYHIN1, RBM38, REC8, RET, RHD, RIPK4, RNF175, RPS3, RYR1, SETBP1, SLC24A3, SMARCD3, SOCS3, STXBP6, TAL1, TARP, TGFBR3, TMCC2, TNFRSF19, TNFRSF4, TNIK, TOP2A, TPBG, UBE2D1, USP18, VSIG4, WNT9A

Column: 41467_2017_212_MOESM4_ESM.xlsx-Hematlas-Genesets-DDX21
Caption: to compute the associations of each ncRNA with over 6000 gene sets18 (Supplementary Data **3**)  Supplementary Data 3
Genes (127): A2M, ACY3, ADAM33, ADGRL4, AGAP1, AIF1L, AKR7A2, ALAD, ANKRD22, ANXA2, ANXA3, APBA1, APH1B, ARFGEF1, ASS1, ASXL3, ATG12, BCL11B, BMP7, C1QTNF1, CA4, CACNA2D3, CAMP, CBFB, CCL23, CCL5, CCR1, CCR2, CCR5, CD22, CD3D, CD3G, CD79B, CD8A, CDC42BPA, CELA2A, CEMIP, CLEC7A, CLVS2, CNRIP1, COL5A1, CPXCR1, CRMP1, CTNNA1, CTSL, DDX39A, DEPP1, DHX37, DLL1, DMP1, DNM3, DNTT, DTL, DUOX2, EMP3, ENPP2, EPB42, F2, FAAH, FCGR2B, FCRL1, FOLR1, GAS2, GLI2, GNLY, GOLGA8A, GRK3, GUCY1B1, HBA1, HIPK2, HOPX, IKZF4, IL17RB, IL2RB, ITGA2B, KLF4, KLF9, KLRF1, LAPTM4B, LRRC8B, MAL, MDFIC, MEF2C, MKI67, MRPL15, MS4A6A, MYCN, NCALD, NCAM1, NEK3, NT5C3A, PHF19, POU4F1, PPP1CC, PRODH, PTGES, PTGS2, PTPRCAP, RABGAP1L, RCBTB2, RFX6, RHAG, RNASEL, RYK, SCNN1A, SCPEP1, SH3TC1, SKAP1, SLC17A9, SMAGP, SMARCD3, SNCA, SPTBN1, STXBP6, TANK, TBL1X, TGFBI, TKTL1, TMEM255A, TNFRSF1B, TRH, TTC27, VASN, VCAN, VIM, WNT6, ZRSR2

Column: 41467_2017_212_MOESM4_ESM.xlsx-Hematlas-Genesets-PPAT
Caption: to compute the associations of each ncRNA with over 6000 gene sets18 (Supplementary Data **3**)  Supplementary Data 3
Genes (118): ADAM28, ADAMTSL4, ADGRL4, ADM, AFF2, AGRN, AMD1, AMIGO1, ANKRD33B, AOPEP, APBB1, APBB1IP, APOBR, ARPP21, ATXN7, AZI2, B4GALT6, BOK, BST1, C2orf69, CATSPERZ, CD247, CD300C, CD34, CD70, CD79A, CEACAM8, CIDEA, CKLF, CPXM1, CRYM, CTHRC1, CYB5A, CYFIP1, DLL1, DNM3, ECT2, EIF5, FAXDC2, FECH, FKBP9, FRMD4B, FSTL1, FUCA1, GCSAML, GGCX, GIMAP2, GIMAP4, GNG12, GPNMB, GRB10, GTF2H2C_2, H2BC9, HIGD1A, HOXA10, HOXA9, INA, KCNA1, KEL, KLHDC8A, KLRD1, KYNU, LARGE1, LDLRAD2, LMNA, MAL, MARCKS, MEIS1, MFAP3L, MMRN1, MSLN, MYL4, NCAM1, NCF2, NCOR2, NIPSNAP3A, NOD2, NR4A2, NRGN, NT5E, PARP8, PDE4DIP, PIGU, PPP1R2, PRIM1, PRKD2, PSMG1, RHD, RNF213, RPS27L, S100P, SDHB, SERPINB9, SERPINH1, SETBP1, SGSH, SLC25A1, SLC35D3, SLPI, SMIM7, SOX8, SPIB, SPTBN2, STEAP4, SYNE1, TARP, TEK, TIPE1, TLR5, TMPO, TNFAIP6, TNFRSF4, TNS3, VPREB1, VRK1, VTI1A, WNT3, XRCC4

Column: 41467_2017_212_MOESM4_ESM.xlsx-Hematlas-Genesets-HSPA4
Caption: to compute the associations of each ncRNA with over 6000 gene sets18 (Supplementary Data **3**)  Supplementary Data 3
Genes (119): AGTPBP1, ALAS1, ALDH1A2, AMH, ANXA3, APOE, APP, ARFGEF3, ARHGAP22, ARHGEF10L, ARL4C, BAALC, BCL11B, BKGD, CACNA2D2, CD247, CD38, CD3G, CD72, CD79A, CD96, CEBPA, CENPF, CLEC1B, COL4A5, CYP1B1, DACH1, DACH2, DARS1, DICER1, DMXL2, DSG2, DST, ELANE, ENPEP, EZH1, FAM204A, FANCG, FBXO38, FCGR2B, FCRLA, FECH, FHL2, FOXC1, GABBR2, GAS7, GDPD1, GIMAP1, GNAI1, HADHB, HBB, HBZ, HCAR3, HIF1A, HNRNPL, ID4, IDS, IGF2BP2, IKZF3, ITGA7, JUN, KIF17, KIF18B, LAPTM4B, LEF1, LGALS2, LHFPL2, LPAR6, LTF, MBP, MET, MMP8, MPDZ, MRPL33, NAP1L1, NAV2, NDFIP1, NLRP1, NPR3, P2RY10, PACSIN1, PCED1B, PCNX1, PDE3A, PDE3B, PILRA, PMEPA1, POPDC1, POU2AF1, PPP1R14A, PROCR, PRODH, PTTG1, RBP7, RGS10, RIMBP3C, RNF19B, RPS6KB2, SDHAF3, SELENBP1, SGK1, SKAP1, SKAP2, SLC2A5, SLC6A8, SPINK2, SPON1, SQLE, STS, TIGAR, TNFRSF13C, TNFRSF25, TOB1, TRAT1, TRIM29, TRPV1, UHRF1, WNT11, ZFP30

Column: 41467_2017_212_MOESM4_ESM.xlsx-Hematlas-Genesets-MAD2L2
Caption: to compute the associations of each ncRNA with over 6000 gene sets18 (Supplementary Data **3**)  Supplementary Data 3
Genes (115): ABCA1, ADORA2B, AGTR1, AHNAK, ALOXE3, AMPD1, ANAPC10, ANXA3, ARG2, ARHGAP5, ARID3A, ATF3, ATN1, BCAM, BCAT1, BHLHE40, BPIFC, CA1, CACNB2, CADPS2, CD160, CD2, CD24, CD34, CD40LG, CENPU, CKM, CLEC12A, CLEC4D, CLSTN2, CMKLR1, CNTN3, CPA3, CPNE8, CST7, DNAJC1, DNTT, DYRK3, EBF1, EIF4A1, EMID1, EMILIN2, F13A1, FAM120A, FBN2, FLOT1, GATA2, GIMAP2, GJA1, GNLY, GP1BA, GPR87, HAS2, HCK, HIF3A, HLF, HOXB2, HOXB5, IFITM1, ITGB3, JCHAIN, KEL, KIR3DL3, KLHL1, LRRK2, MEIS1, MN1, MPO, MSRB3, MYC, NACA, NDFIP2, NIT2, OR6X1, PADI2, PBX1, PBXIP1, PKIG, PLAC8, PLXNB1, POU4F1, PRIM1, PRKAR2B, PROZ, PRR5L, PTGS1, PTPRM, QPCT, RAB27B, RASGRP1, SASH1, SCRN1, SELP, SLC7A11, SLC9A3, SNED1, SNX22, SOCS2, SPARC, SYT17, TACC3, TARBP1, TET2, TGFB1I1, TGM5, TMEM87A, TNS3, TRIM16, TUBB2A, TYMP, VASH1, WNT10B, YPEL4, ZNF287, ZSCAN5A

Column: 41467_2017_212_MOESM4_ESM.xlsx-Hematlas-Genesets-CCT8
Caption: to compute the associations of each ncRNA with over 6000 gene sets18 (Supplementary Data **3**)  Supplementary Data 3
Genes (121): AHNAK2, ALG10B, ALX3, ANKRD10, APH1B, AQP3, ARHGDIB, ARHGEF17, ARK2C, ARL6, ASGR1, ASPRV1, ATAD1, B3GALT1, BAHCC1, BANK1, BEND5, BMI1, BTNL9, CA1, CALCB, CALN1, CAPN2, CCDC80, CCL4, CD28, CD58, CD79A, CDIP1, CEACAM1, CHRDL1, CLMN, CLYBL, CMKLR1, CNRIP1, CPNE8, CSF3R, DBF4, DEXI, DST, EHD2, EMCN, EVX1, F2R, FAM32A, FST, GALNT3, GNA12, GNAI1, GNAZ, GNS, GRK3, GYPE, HCK, HELLS, HES1, HLTF, IFI30, IGSF6, IL10RA, IL1RAPL1, INHBC, ITGA6, ITGA7, KCNE5, KIF22, KIF26A, KXD1, KYAT3, LAPTM4B, LEF1, LGALS3, LGALSL, LTBP1, LY9, MEGF6, MSX2, MTUS1, MYL4, NPDC1, OPTN, PALLD, PAPSS2, PARP8, PIEZO2, PIMREG, POLR2C, PRDM12, PROK2, PSD3, RGS2, RNASE4, RUNX1, RUNX1T1, SCIMP, SCN3A, SERPINB6, SH3BP2, SIX1, SLAMF1, SLC18A2, SLC45A3, SP140, SPOCK2, ST18, SYNE2, TAAR9, TFPI, TIPARP, TNFSF13B, TRAT1, TRIM2, TSHR, TSPAN2, TTC7A, UBC, UCHL1, VEGFC, WNT10A, WWTR1, ZNF514

Column: 41467_2017_212_MOESM4_ESM.xlsx-Hematlas-Genesets-LRRN1
Caption: to compute the associations of each ncRNA with over 6000 gene sets18 (Supplementary Data **3**)  Supplementary Data 3
Genes (123): ADCY9, ADRB2, ADRM1, AHNAK, AHSP, ALDH1A1, ALDH7A1, ALX4, ANP32B, ANXA3, ARMC8, ARMCX2, ASCL1, ATM, ATP2A2, B3GNT5, BACE2, BCL11B, BCL6, BDH1, BEST1, BMX, C1QA, CALR, CAMK1, CAVIN2, CD109, CD160, CD34, CD68, CEBPD, CES1, CHRDL1, CKB, CLIP4, CPVL, CR2, CTSB, CXCL3, CXCL8, DACH1, DAPK1, DNAJA4, DNAJC1, DRAM1, DRC7, DSG2, DTX1, DYRK3, EIF4E2, ELOVL7, ERG, FAM110B, FBXO15, FBXO24, FCGRT, FNDC3B, GALR2, GNA15, GRIN3A, GUCY1A1, HBA2, IFT81, IL1RAP, IL7R, IRF4, IRX1, JTB, KCTD12, KIT, KLRK1, KMO, KRT1, LILRA5, MCM2, MEFV, MEIS1, MEST, MOSPD1, MSRB1, MVP, MYH11, NCALD, NFATC3, NUDT7, NUP107, OR8D2, OTULINL, PACSIN1, PACSIN2, PCSK6, PDE4D, PDGFD, PDZK1IP1, PIK3IP1, PKLR, PLPP1, PLXNB2, PTGDR, RASGRP1, RCAN3, RFC2, RGS2, SACK1A, SDC1, SGIP1, SIGLEC1, SLAMF1, SMC4, SOCS3, SOX4, SPAG6, SRSF8, STK32B, TANK, TERF1, TFAP2A, TGIF2, TIAM2, TSC1, WNT1, ZAP70, ZNF117

Column: 41467_2017_212_MOESM4_ESM.xlsx-Hematlas-Genesets-ZNF117
Caption: to compute the associations of each ncRNA with over 6000 gene sets18 (Supplementary Data **3**)  Supplementary Data 3
Genes (121): ADAM15, AKAP12, ALDH1A3, ALDH3A2, ALDOC, ANPEP, ARFRP1, ARHGAP4, ARMCX4, ATP2C1, AZGP1, BCL7A, BEX1, BMPR1A, BST1, C11orf21, C1QB, CCNB2, CCNE1, CCNG1, CCR2, CD19, CD1C, CD58, CD70, CD72, CFD, CFH, CHI3L1, CHN2, CLDN10, CNTNAP3, CRHBP, CXCL1, CYP24A1, DCUN1D1, DNAJC10, DPH2, DRAM1, DST, DUSP3, EARS2, EMID1, EXT1, FAM174B, FCHO1, FN1, FOLR3, GABRR2, GNAS, GZMA, HACD2, HAUS7, HLF, HTR2C, JUN, KHDRBS3, LAPTM4B, LILRA5, LPIN1, MAD2L1, MAL, MAMDC2, MAP1A, MDFIC, MED8, MEF2C, MINPP1, MPPE1, MYB, MYL4, NAALAD2, NAE1, NGF, NKG7, P2RX5, PACSIN2, PEX16, PF4V1, PIK3C2B, PIPOX, PKHD1L1, PLA2G4A, PREX2, PTGDS, RAB32, RABGAP1, RALGPS2, RASA4, RHCE, RHD, RIPPLY3, RORA, RPA2, S100A9, SCN9A, SELL, SGCE, SGPL1, SHROOM1, SLC29A1, SMARCD3, SPOCK2, ST8SIA1, STAT3, TAL1, TBX21, TDRD6, TFEB, TMEM200A, TMEM204, TMEM40, TRIB2, TRIM10, TUBB6, UROD, UVRAG, VAV2, VWA3B, ZNF114, ZNF81

Column: 41467_2017_212_MOESM4_ESM.xlsx-Hematlas-Genesets-PHF17
Caption: to compute the associations of each ncRNA with over 6000 gene sets18 (Supplementary Data **3**)  Supplementary Data 3
Genes (124): ABCC10, ADAP2, ADGRA3, ALPL, AR, ARAP2, ARG1, ARHGAP6, ARMC8, ART4, ASAP2, ASGR2, ATF3, AXL, BAP1, BAZ2A, BEX2, BLK, BMPR1A, C1QC, C1orf54, C3, CAVIN1, CCND3, CD19, CD34, CD3E, CD82, CDC42SE2, CEBPA, CKAP2L, CLIP4, COL5A1, CSF3R, CST7, DDX3Y, DNM1, DNTT, DPP7, DRAXIN, EHD2, EPS8, F12, FAT3, FHDC1, FLT3, FTO, GABRE, GBP5, GIMAP4, GJA1, GLRA1, GNA15, GNG11, GRIN1, GYPE, HAPLN3, HAUS1, HSPB1, IL7R, ITK, JAML, KLHL40, KLRK1, LAMP2, LEF1, LRP12, MAP4K4, MN1, MXI1, MYCT1, NAMPT, NASP, NFKBIA, NPDC1, NR4A2, PBX3, PCDH9, PENK, PHOX2B, PIM1, PLAGL1, PLXDC1, PPIG, PPIL6, PREX2, PRIM2, PRRC2C, PTCRA, PTGS2, PYHIN1, RAB3IL1, RAB44, RGS10, RHOU, RNASE3, RPS6KA2, RPS6KA5, RTN1, S100A6, SETBP1, SIGLEC14, SORCS3, SOX5, STXBP1, SYNPO2, TCEAL9, TFR2, TGFBR2, TIGD6, TM4SF1, TMSB15A, TNS1, TPM1, TRIM47, TTK, UMODL1, VDR, VENTX, VLDLR, VSX2, WFDC2, WNT2, YBX3

Column: 41467_2017_212_MOESM4_ESM.xlsx-Hematlas-Genesets-ELOVL6
Caption: to compute the associations of each ncRNA with over 6000 gene sets18 (Supplementary Data **3**)  Supplementary Data 3
Genes (121): ADAM28, ADGRE1, ADGRG1, ADM, AMPH, APBB2, ARG2, ARHGEF12, B3GNT5, BAHCC1, BEND3, BEX1, BOK, C1GALT1C1, C5AR1, CAMP, CCR7, CD33, CD93, CDA, CDK14, CERS4, CIAO3, CKAP2, COBLL1, CRHBP, CSF1R, CTSG, CYTH4, DCBLD2, DDIT4, DNAJA3, DPYSL3, DRAM1, DSG2, DTD1, EMP1, ENPP5, F3, FBXO11, FGF13, FHL2, FPR1, FZD2, GIMAP6, GJB3, GNAI1, GUCY1A2, GYPA, GZMH, GZMK, HNRNPUL1, HOXA9, HPGD, HPSE, HSPB1, IDS, IGFL1, KMO, LCK, LCP1, LGALS1, LGALSL, LTF, MAGEF1, MANF, MEX3B, MGAT4A, MN1, MS4A6A, MTERF1, NAGA, NPY, NRG2, OFD1, OSTF1, OTUD1, P2RX5, PBX1, PF4, PIEZO2, PIM1, PLAUR, PRC1, PRKG1, PTAFR, PXDN, QPRT, RAD51AP1, RELCH, RHAG, RHCE, RIPK4, RORA, SELENBP1, SFSWAP, SH2D2A, SLC25A21, SLC6A15, SLC7A8, SPNS3, SPTA1, TCF7, TCN1, TDRD7, TFR2, THOC3, THYN1, TMEM121, TMEM88, TMIE, TPBG, TRIOBP, TRPM4, TYROBP, USP49, USP7, VSIG10, WNT11, ZCCHC18, ZNF586

Column: 41467_2017_212_MOESM4_ESM.xlsx-Hematlas-Genesets-GAL
Caption: to compute the associations of each ncRNA with over 6000 gene sets18 (Supplementary Data **3**)  Supplementary Data 3
Genes (127): ABCC1, ABLIM1, ADPRH, AKAP5, AKR1C3, ALDH5A1, ANO4, ANXA7, APBA2, AQP1, ARHGAP20, ARIH2, ARV1, AURKB, B4GALNT4, BCAR3, BEND7, BEX3, BFAR, BRAP, BST1, BTBD3, C9orf72, CA6, CAMP, CARD10, CCL2, CCL4L1, CCNB2, CD160, CD3E, CD48, CD96, CES1, CHL1, CRHBP, CRIM1, CRYM, CSF3R, CTLA4, CTTNBP2NL, DBNDD1, DNAJC6, DNTT, EEF1A2, EGFL6, EIF2S3, ETFDH, FCMR, FLNB, GCNT2, GJA4, GMNN, GNL1, GPA33, GPR65, GUCY1A1, GYPB, GYPE, H4C8, HBEGF, HDC, HDGFL2, HOXB2, HOXB3, HPGDS, HSPA2, HYAL2, IKZF3, IL1RAP, IL4R, ISX, JAG1, KBTBD11, KCNG1, KLF4, KLK8, LAT2, LYNX1, MAG, MAP7, MGLL, MIER3, MPEG1, MRC1, MTM1, MUCL3, NAALADL1, NACC2, NEURL1B, OBSL1, PCBP3, PPP1CB, PROS1, PRTN3, PTGDR, RAB27B, RAP2A, RFC1, RFC3, RNASE2, RPS20, RTKN2, SCNM1, SERPINB2, SFXN3, SIGLEC14, SIGLEC7, SLC38A1, SLC7A7, SNX9, SOCS2, SPARC, ST3GAL6, STAT4, TACC1, TEX44, TGM5, TLR4, TMED4, TNFSF13B, TP73, TWIST1, UVRAG, VAX1, VIPR1, ZEB2

Column: 41467_2017_212_MOESM4_ESM.xlsx-Hematlas-Genesets-RPL4
Caption: to compute the associations of each ncRNA with over 6000 gene sets18 (Supplementary Data **3**)  Supplementary Data 3
Genes (115): ABCB1, ACSL6, ADGRE1, ADGRG1, ADRA1A, ALOX12, AMMECR1, ANGPT1, APBB1IP, ARHGAP22, ASB3, ATAD2, B3GNT5, BANK1, BATF2, BHLHE22, BMI1, BTLA, BUB1, CAMP, CARD10, CC2D1A, CCM2, CD34, CD38, CD3E, CDKN1A, CEBPD, CEP85L, CMKLR2, CNTNAP1, COL4A5, CPB1, CSF3R, CTSS, CXCL16, CXCR2, CYLD, DEPTOR, DNAJC6, ECHS1, EDN3, ERMAP, F12, FCGRT, FHL1, GDF15, GRB10, GRIA2, GSTM5, GUCY1A1, H2AZ1, HBA1, HDAC1, HLA-DPA1, HOXB5, HPSE, IFITM3, IL12A, ITPR1, KCTD12, KDM4B, LCK, LILRA6, LRP6, LUM, LZTFL1, MAEA, MAPK11, MSC, NAALADL1, NAB1, NCOR2, NDRG2, NEK2, NEO1, NR4A2, NSG2, NTHL1, NUMA1, OTUD7A, P2RX5, PENK, PHLDB2, PLEKHA1, PRKCB, PROM1, PSMA8, PTH2R, PTPN12, RAB5B, RAPGEF3, RBPMS2, RET, SAMD3, SCHIP1, SKAP1, SLC5A10, SLC7A7, SMAGP, SPINK2, ST18, ST3GAL5, STAR, TDRD7, TFRC, TNS1, TOP1MT, TRAF3IP3, TRAT1, TRIM58, UBE2L6, VAX2, VPREB3, WDR76

Column: 41467_2017_212_MOESM4_ESM.xlsx-Hematlas-Genesets-IGF2BP2
Caption: to compute the associations of each ncRNA with over 6000 gene sets18 (Supplementary Data **3**)  Supplementary Data 3
Genes (122): ADRA2C, AK2, ALAS2, ALOX15, ANGPT1, ANXA3, APBA2, ASCL1, ATAD3A, BLNK, BRAF, CACNA2D1, CAMK1D, CAMK2D, CCDC90B, CCNF, CCNO, CCR9, CD40, CD52, CDC14A, CDKN1A, CDKN2A, CEACAM1, CEACAM4, CHGA, CILK1, CLDN7, CLIC3, CLIP3, COL5A1, CRISP2, CSF2RA, CST3, CTSZ, DACH1, DCAF11, DLGAP5, DNM3, DUSP3, ENTPD3, EPB41L3, ERC1, ETHE1, F2RL1, FHL1, FNBP1, FRMPD4, GAPDHS, GFRA1, GP5, GPNMB, HOXB13, HSPB6, IAH1, IL6, IPO5, ITM2A, JAML, JUP, KANK2, KCNQ1, KIF11, KLF1, KLF2, KLF9, KLHL14, LANCL3, LPIN1, LRRC61, LTBP3, LY6D, MAF, MDH1, MMP8, MPP3, MSRB1, MST1, MYLK, N4BP2, NEU1, NOG, NOTCH3, NPW, ODAD2, PAPSS2, PASK, PCBP3, PHLDA3, PLXNB2, PNOC, PRKCH, PTGS2, PTPN12, QPRT, RASGRP1, RCSD1, RGS10, RGS12, RHCE, RORC, RUFY3, S100A12, SERPINB8, SGCE, SLBP, SLC2A1, SLC4A1AP, SLITRK5, SPRY1, SPX, TERT, TFPI, TM4SF1, TPM1, UBE2L6, VAX1, VSIR, VWF, ZFYVE28, ZNF23, ZNF532

Column: 41467_2017_212_MOESM4_ESM.xlsx-Hematlas-Genesets-CALU
Caption: to compute the associations of each ncRNA with over 6000 gene sets18 (Supplementary Data **3**)  Supplementary Data 3
Genes (115): AK5, ALOX5, ANK1, ANP32E, ANXA1, APOC2, AQP1, ARHGAP22, ASPH, ATF3, ATF4, ATP1B1, AURKB, AUTS2, BCAT1, BEND4, BHLHE41, BID, BIRC5, BMAL2, BRD7, CACNA1D, CADPS2, CALHM2, CCNE2, CCR1, CCR3, CD164, CD19, CD34, CDKN2B, CEP70, CMKLR1, COL4A5, CRIM1, CTLA4, CTSZ, CYBB, CYSLTR2, DAPK1, DLC1, DPYSL2, DTX1, ELAPOR1, EVI5, FCGR3B, FTO, FZD6, GADD45A, GIMAP5, GLCE, GLRA3, GLT1D1, GNAI1, GRAMD1B, GUCY1A1, GZMA, HES1, HLA-DQB1, HMGA2, HOPX, HTR1F, IFITM1, IFT74, IRF4, ITPR2, KIR2DL3, LAG3, LENEP, LILRA5, LIME1, MAFB, MEIS1, MTMR11, MXRA7, MYH9, MYO1D, NBL1, NIPSNAP1, PASK, PBX1, PHKA2, PLIN2, POLR2J, POMC, PPP4C, PRAME, PRLHR, PSME4, PTPRO, PYCARD, RASGRF1, RASGRP1, RBPMS2, RHAG, RHBDF1, RNF157, RUNX2, S100A4, SATB1, SEC14L5, SGSM3, SHD, SIGLEC1, TADA2B, TAL1, TGFBR3, TMTC2, TNFRSF13C, TRIM73, TUBB2A, USH1G, VCAN, YPEL4, ZNF112
